Gene lists read by software from the paper's tables and supplementary files (Rummagene). Names were converted to human gene symbols, whatever the organism studied; row order is not kept.

Genes (6): COL7A1, TNRC18, SPEG, CNTNAP1, HDAC4, HSPG2
Column: 13046_2025_3638_MOESM5_ESM.xlsx-Sheet1-ac4CRIP-seq

Paper: PMC12870259
